Paper: PMC11963556
Source: Rummagene, which extracts columns of genes from supplementary tables. Genes are given as human symbols even where the study used another organism, and not in the table's order.

Column: 12985_2025_2697_MOESM1_ESM.docx-0-Gene
Genes (13): BTK, CD40LG, CYBB, ELANE, IFNGR1, IL12RB1, IL2RG, LRBA, PIK3CD, RAG1, SH2D1A, STAT1, WAS

Column: 12985_2025_2697_MOESM1_ESM.docx-2-Gene
Genes (15): AICDA, BTK, CIITA, CYBB, DCLRE1C, FOXP3, IL10RA, IL2RG, IL7R, JAK3, LAT, LIG4, RAG1, RAG2, WAS
